Gene lists read by software from the paper's tables and supplementary files (Rummagene). Names were converted to human gene symbols, whatever the organism studied; row order is not kept.

Genes (99): FBXW7 FCGBP MUC5B NAV3 ANK3 TECTA FLG CSMD2 KRAS ANK2 PKHD1L1 RIMS1 XIRP2 LAMA5 TRPS1 RYR2 KMT2D FAT4 PRKDC DNAH9 TP53 DNAH17 ATM DMD NBEA ZFHX3 VPS13B COL6A3 PCDH17 DNAH2 CUBN ADGRV1 USH2A MUC16 AHNAK2 TTN DNAH1 LRP1 SDK1 EYS PCDH15 PLEC FRY LRP2 SACS LRP1B DNAH10 MYCBP2 BIRC6 DNAH11 DST DNAH7 SYNE1 DNAH8 CMYA5 COL12A1 ABCA13 DNAH3 CSMD1 PIK3CA SYNE2 COL5A1 HERC2 TRRAP KMT2C LAMA1 FLNC NEB FAT1 NRXN1 FREM2 UNC79 MDN1 DYNC2H1 UNC80 RYR3 BLTP1 DNAH5 FAT2 LAMA2 DCHS2 HMCN1 TENM3 CSMD3 AHNAK BSN WDR87 PCLO APC SPTA1 HYDIN APOB OBSCN FAT3 ZFHX4 WDFY4 RYR1 CACNA1E DSCAM
Column: 41525_2019_107_MOESM3_ESM.xlsx-COAD-Gene
Caption: the most highly mutated genes for each tumor type are summarized in Supplementary Data **2**  Supplementary Data 2

Genes (98): VPS13B RYR3 TCHH BSN CENPF BRWD3 PRKDC WDFY4 ADGRV1 CSMD3 OBSCN HSPG2 MKI67 CHD7 ABCA13 GOLGB1 FSIP2 KMT2C DYNC1H1 SRCAP DST PLXNA3 ZFHX3 DMD HUWE1 SPEN PCLO USH2A COL6A3 DNAH10 SYNE1 PIK3CA DCHS1 GON4L FCGBP MUC5B NEB DSP TP53 DNAH5 TTN UBR4 CUBN NSD1 DNAH8 DNAH9 ZFHX4 TRRAP FLG RNF213 DNAH6 DNAH1 AHNAK2 NF1 ABCA12 KMT2D DNAH17 CSMD1 EP300 FBXW7 HYDIN LRP2 HMCN1 CELSR1 RYR1 PDE4DIP NAV3 FAT4 RYR2 CREBBP MUC16 MUC17 EYS PTPRF MUC4 NOTCH1 FLNA GTF3C1 TENM1 MACF1 APOB LAMA5 PCNT PLEC LRP1B PKD1 PTEN FAT1 SYNE2 ANK2 MDN1 AHNAK HERC2 FAT2 HSPA1L DNAH2 DNAH11 DNAH3
Column: 41525_2019_107_MOESM3_ESM.xlsx-CESC-Gene
Caption: the most highly mutated genes for each tumor type are summarized in Supplementary Data **2**  Supplementary Data 2

Genes (99): DNAH11 MUC6 DNAH5 USH2A SPEN FAT2 PKHD1 NEB FAT4 LRP1B APC HERC2 DNAH8 ZNF536 PREX2 NBEA MDN1 CMYA5 ABCA13 ADGRB3 MYCBP2 SDK1 TG VCAN TTN MACF1 PXDN RNF213 CSMD1 RIMS2 FCGBP PCDH10 RYR3 FAT3 NALCN PTPRT ZFHX4 LRP1 CSMD3 DMD DNAH10 ZFHX3 LAMA1 LRRK2 PIK3CA NAV3 SYNE2 FLG MYO15A LRP2 ADGRV1 CSMD2 DNAH17 GLI3 OBSCN DCHS2 SPTA1 APOB KMT2B SYNE1 DOCK3 PLEC NRXN1 RYR2 MUC16 MUC17 ARID1A AHNAK VPS13B HMCN1 KMT2C PCLO CUBN ABCA12 PCDH17 COL6A3 TP53 DNAH7 FAT1 DNAH9 CELSR3 RYR1 DNAH3 XIRP2 DST MUC5B SLITRK5 COL12A1 ANK3 TRRAP PRKDC AHNAK2 RP1 KMT2D BLTP1 PCDH15 UBR5 SACS TRIO
Column: 41525_2019_107_MOESM3_ESM.xlsx-STAD-Gene
Caption: the most highly mutated genes for each tumor type are summarized in Supplementary Data **2**  Supplementary Data 2

Genes (99): FAT4 CHD7 RYR3 PCLO ADGRV1 SACS MYH9 DMD FLG ATM ERBB2 PLEC LAMA3 PKHD1 VPS13B FGFR3 SZT2 DMXL2 LRP2 LRP1 PKHD1L1 MUC5B KMT2C DST MACF1 MKI67 SPTAN1 HMCN1 LRP1B DNAH7 NEB TTN LRRK2 DNAH17 GOLGB1 ERBB3 AHNAK CSMD2 OBSCN UTRN HERC2 RYR1 TENM3 KMT2A DNAH11 ZFHX4 DCHS2 STAG2 APOB DSP XIRP2 USP34 RNF213 ANK2 AHNAK2 ANK3 AKAP9 SYNE1 UBR4 SYNE2 DYNC1H1 TP53 ARID1A DNAH8 MYCBP2 USH2A RB1 BIRC6 KMT2D ELF3 DNAH5 CREBBP BRCA2 MUC17 FAT1 CSMD3 PIK3CA SRRM2 MUC16 FREM2 FRAS1 KDM6A DIDO1 BLTP1 CUBN TCHH ABCA13 MDN1 FAT3 DNAH3 DNAH10 RYR2 PDE4DIP NF1 EP300 VPS13D ALMS1 HSPG2 SPTA1
Column: 41525_2019_107_MOESM3_ESM.xlsx-BLCA-Gene
Caption: the most highly mutated genes for each tumor type are summarized in Supplementary Data **2**  Supplementary Data 2

Genes (98): PTPRT PTPRD SVEP1 SORL1 SCN5A SCN11A DNAH7 XIRP2 DNAH2 DNAH11 FAT3 PTPRB USH2A MUC5B LRP2 CMYA5 NEB BSN HYDIN MUC17 OBSCN ADGRG4 THSD7B RYR3 RELN CSMD3 FAM135B GRIN2A LRP1B SCN10A PREX2 COL6A3 ANK3 RP1 MYH1 MROH2B FAT4 TACC2 TTN SPTA1 DNAH3 DNAH5 SPHKAP ASXL3 TENM1 ANKRD30A DSCAM RYR2 COL4A4 PCLO MAGEC1 TPTE CSMD1 COL5A1 MYH4 DNAH10 FMN2 TRANK1 ADGRV1 ZNF831 APOB TENM3 UNC13C FREM1 ZFHX4 NPAP1 CNTNAP2 MUC16 DSP COL11A1 RYR1 CACNA1E FCGBP ERICH3 CSMD2 DNAH9 MYH2 BRAF AHNAK2 TNXB DCC PCDH15 DMBT1 ABCA13 STAB2 MYH8 MXRA5 DNAH17 PAPPA2 PKHD1L1 DNAH8 FLG MYO18B SYNE1 FRAS1 MGAM PRUNE2 NOS1
Column: 41525_2019_107_MOESM3_ESM.xlsx-SKCM-Gene
Caption: the most highly mutated genes for each tumor type are summarized in Supplementary Data **2**  Supplementary Data 2

Genes (97): SPHKAP DMD CSMD2 LRRC7 FLG PAPPA2 XIRP2 LRP2 COL22A1 THSD7A LAMA2 MUC5B SORCS1 TNN COL6A3 ADGRB3 MYH1 PCDH11X DNAH8 DNAH11 PCDH15 RYR3 TPTE ZNF804A ZNF536 CTNNA2 MROH2B CDH10 TTN CNTNAP5 DNAH7 APOB FAM135B RYR1 ADGRV1 KMT2C KMT2D SCN1A ZNF804B DNAH9 DNAH5 THSD7B FAT1 SPTA1 SI CUBN RYR2 AHNAK HMCN1 TP53 PKHD1L1 ANKRD30A USH2A FCGBP PEG3 MUC17 RELN AHNAK2 OBSCN CSMD1 FMN2 MUC16 TMEM132D NRXN1 ZFHX4 CDH18 HERC2 CPS1 PLXNA4 SYNE2 FAT4 PLEC LRRK2 COL11A1 PCLO CNTNAP2 ERICH3 BRINP3 ADAMTS12 NAV3 FAT3 NPAP1 SYNE1 MYH2 ABCA13 PKHD1 SLITRK3 TNR TENM1 HCN1 LRP1B CACNA1E ANK2 PRDM9 NEB CSMD3 UNC13C
Column: 41525_2019_107_MOESM3_ESM.xlsx-LUSC-Gene
Caption: the most highly mutated genes for each tumor type are summarized in Supplementary Data **2**  Supplementary Data 2

Genes (97): FLG NAV3 ADAMTS12 PKHD1 ZFHX4 HYDIN SPTA1 CSMD1 RYR1 RYR3 BRINP3 ADGRG4 OBSCN PRDM9 COL6A3 KEAP1 SORCS1 NALCN RIMS2 CSMD2 MUC17 EPHA5 FAT3 TG FLG2 FAM47C ERICH3 PAPPA2 ZNF831 VCAN LRRC7 TP53 NEB SYNE1 CNTNAP2 PTPRD ANK2 PCDH11X HRNR PRUNE2 LAMA2 ABCA13 TSHZ3 LRP2 TNN CDH10 UNC79 CTNND2 CSMD3 PCDH15 XIRP2 ASXL3 TNR USH2A NLRP3 CACNA1E DNAH11 DNAH5 LRP1B DOCK2 CNTNAP5 CUBN PCLO SI TENM1 AHNAK2 ZNF536 MUC16 DMD RP1L1 PLXNA4 DNAH9 RYR2 ASTN1 MYH2 FAT4 RELN HERC2 CDH9 NPAP1 KRAS KMT2C PKHD1L1 FAM135B TTN MXRA5 NRXN1 FBN2 COL22A1 MUC5B COL11A1 APOB ZNF804A DST PEG3 HMCN1 PXDNL
Column: 41525_2019_107_MOESM3_ESM.xlsx-LUAD-Gene
Caption: the most highly mutated genes for each tumor type are summarized in Supplementary Data **2**  Supplementary Data 2

Genes (100): PCLO DNAH14 HYDIN CUBN DNAH8 MUC17 MACF1 LRP1B SYNE2 DCHS2 AHNAK2 PKHD1L1 UBR4 NEB FCGBP TENM1 RYR3 RYR2 CSMD1 RUNX1 DNAH10 NCOR1 AHNAK LRP1 BIRC6 DST MAP1A RELN ATRX MAP3K1 CSMD2 PRKDC LYST KMT2D MUC4 PRUNE2 MAP2K4 VPS13B ADGRV1 SPTA1 AKAP9 DMD CDH1 TEX15 ANK3 HUWE1 SYNE1 WDFY4 MDN1 ABCA13 USP34 CACNA1E FAT3 RYR1 AHCTF1 ZFHX4 MXRA5 F8 MYCBP2 OBSCN PDE4DIP FAT1 DNAH5 APOB PTEN SPEN KMT2C DNAH3 ARID1A CSMD3 SACS SVEP1 BLTP1 PIK3CA XIRP2 FLG ASPM ANK2 LAMA1 HERC2 DNAH11 ASH1L TTN RNF213 NF1 DNAH6 TP53 MUC5B TG DNAH9 CMYA5 HMCN1 DYNC1H1 HERC1 USH2A MUC16 GATA3 LRP2 DNAH17 FAT2
Column: 41525_2019_107_MOESM3_ESM.xlsx-BRCA-Gene
Caption: the most highly mutated genes for each tumor type are summarized in Supplementary Data **2**  Supplementary Data 2

Genes (100): ANK2 ZDBF2 RP1 HMCN1 COL6A3 TEX15 DOCK2 DNAH8 OBSCN PCDH15 IGSF10 LYST AHNAK RYR1 ADGRV1 PCLO FBXW7 CACNA2D3 UNC79 FAT3 DNAH7 APOB SPTA1 CSMD2 NAV3 FAT1 DNAH10 FLG LRP2 DNAH5 KRAS FBN1 VCAN SYNE2 DNAH11 PKHD1L1 AHNAK2 DNAH14 ROBO1 USH2A MAP1B SACS MDN1 RANBP2 NEB EFCAB6 TENM3 XIRP2 SYNE1 COL6A6 DNAH17 ATM MUC16 LAMA2 MUC5B NBEA GOLGB1 PEG3 MACF1 LRP1B BRCA2 CMYA5 ZFHX4 FAT2 DMD RYR3 COL6A5 TP53 DCHS2 PTPN13 CSMD3 TTN UNC13C PKHD1 DYNC2H1 BIRC6 HYDIN ABCA12 CSMD1 TENM1 CENPF FRY COL12A1 DST FAT4 FNDC1 APC PIK3CA RELN ALMS1 CACNA1E FREM2 SPAG17 ABCA13 ABCA8 DNAH3 FAM184A RYR2 UNC80 LRTM3
Column: 41525_2019_107_MOESM3_ESM.xlsx-READ-Gene
Caption: the most highly mutated genes for each tumor type are summarized in Supplementary Data **2**  Supplementary Data 2

Genes (100): TP53 UNC80 ADAMTS20 BAP1 KMT2D PCDH15 MUC4 DCHS2 TTN RYR3 FAT4 KIF26B DNAH5 ZNF469 PTPRB DMD MUC16 TDRD5 AHNAK2 HMCN1 LRP1 ALB SDK1 BIRC6 PRUNE2 CTNNB1 AHNAK AXIN1 PKHD1 FAT3 ARID2 FBN2 CSMD2 EYS PKHD1L1 ABCA13 MUC17 LAMA1 SPEG LRP1B NEB PREX2 MUC2 SYNE1 MYO18B DOCK2 ZFHX4 FAT2 COL12A1 FCGBP CSMD3 RB1 PCDH7 SYNE2 COL11A1 ARID1A HYDIN COL6A6 FRAS1 HTT SPTA1 LRRIQ1 TPO DNAH9 XIRP2 RYR1 MUC5B DNAH2 LRP2 UNC13C PRKDC FASN CUBN WDR87 MYO3A DCHS1 NBEA CSMD1 FREM2 HERC2 OBSCN DNAH17 KMT2C APOB USH2A CACNA1E RGPD4 DNAH8 ADGRV1 POLQ MYT1L KEAP1 DNAH6 DYNC2H1 FLG DNAH7 RYR2 ABCA12 DNAH10 PCLO
Column: 41525_2019_107_MOESM3_ESM.xlsx-LIHC-Gene
Caption: the most highly mutated genes for each tumor type are summarized in Supplementary Data **2**  Supplementary Data 2

Genes (98): FCGBP OBSCN NAV3 AHNAK2 PKHD1L1 ASXL3 ABCA13 PRDM9 NSD1 DCHS2 ANK2 AHNAK SYNE2 CSMD2 FAT3 CASP8 ZNF208 PLEC RYR2 NPAP1 LRP1 XIRP2 LRP1B NEB THSD7A HUWE1 CSMD3 LRRK2 CUBN CTNND2 PKHD1 CREBBP PEG3 COL11A1 LRP2 FAT1 FMN2 KMT2D SI APOB COL6A6 PCDH11X VPS13B MROH2B KMT2C LAMA2 RELN DNAH7 MUC17 DNAH5 CDH10 COL6A3 DST TENM1 DMD COL22A1 MDN1 VCAN FAM135B CRB1 SPTA1 NOTCH1 TMEM132D ADGRV1 CDKN2A DNAH8 FRAS1 MUC16 CSMD1 FAT2 USH2A UNC13C TP53 DNAH9 MAGEC1 RNF213 PIK3CA RYR1 NRXN1 RP1 TG ZFHX4 FAT4 PCLO PCDH15 MUC5B FLG TTN HMCN1 RYR3 CTNNA2 DNAH11 SYNE1 ZNF536 SVEP1 PAPPA2 ZNF804B HERC2
Column: 41525_2019_107_MOESM3_ESM.xlsx-HNSC-Gene
Caption: the most highly mutated genes for each tumor type are summarized in Supplementary Data **2**  Supplementary Data 2

Genes (98): ANK2 DNAH9 ADGRG4 LRRK2 SYNE2 RNF213 NEB BRCA2 MUC16 DNAH17 COL6A3 FAT1 RYR1 TTN ABCA13 SYNE1 MACF1 DNAH5 DNAH11 TPTE PKHD1 HYDIN CACNA1E FCGBP LYST SACS PTEN LRP1 ZFHX3 MUC5B DST CSMD1 TRRAP PKHD1L1 RYR3 DNAH2 DNAH6 DNAH8 DMD DYNC2H1 ABCA12 KMT2D SPTA1 CSMD2 DNAH7 DNAH3 TG HMCN1 DNHD1 WDR87 VCAN ATRX CSMD3 LRTM3 ARID1A LAMA2 NBEA KMT2C PDE4DIP DNAH14 PCDH15 MKI67 HERC2 DYNC1H1 ADGRV1 APOB MYCBP2 PRKDC CMYA5 RYR2 AHNAK2 LRP2 OBSCN XIRP2 EYS HUWE1 MUC17 FAT2 MDN1 PIK3CA UBR4 MUC4 BLTP1 USH2A ANK3 BIRC6 KMT2B DNAH10 LRP1B ASPM DCHS2 PCLO TENM1 ZFHX4 AHNAK FAT4 FAT3 FLG
Column: 41525_2019_107_MOESM3_ESM.xlsx-UCEC-Gene
Caption: the most highly mutated genes for each tumor type are summarized in Supplementary Data **2**  Supplementary Data 2

Genes (99): COL7A1 MUC16 TNXB TP53 EPPK1 SRCAP DNAH3 AKAP9 DCHS2 CDH23 KMT2D XIRP2 PIK3CA MUC17 FBN1 MACF1 FOXA1 AHNAK2 FBN3 MYO15A PCDH15 ATM CDK12 CACNA1E RYR3 TTN LRP1 CSMD1 SPOP LRP1B AHNAK SCN5A RNF213 DNAH17 USH2A MXRA5 ZAN ADGRL3 FAT4 APOB MUC5B COL6A3 KMT2C CSMD3 SALL1 GRIA1 DNAH9 OBSCN DNAH2 RYR2 DNAH1 SYNE2 FCGBP ADGRV1 NALCN RP1 CNTNAP5 PTEN LAMA3 CUBN ADGRB3 SZT2 ZNF536 FLG SPTA1 ABCA13 CAD SYNE1 UNC13C COL12A1 ANK2 ZFHX3 FAT2 FAT3 PCLO ANK1 RYR1 NEB MYH2 RELN COL11A1 FREM2 SACS TENM2 HSPG2 HMCN1 GAD2 EPB41L3 CSMD2 XIRP1 STAB2 CACNA1A KDM6A VPS13D HECTD4 HERC2 PKHD1L1 PCDHA4 KIF16B
Column: 41525_2019_107_MOESM3_ESM.xlsx-PRAD-Gene
Caption: the most highly mutated genes for each tumor type are summarized in Supplementary Data **2**  Supplementary Data 2

Genes (99): ANK2 CSMD1 ALMS1 CACNA1C TTN VPS13C ZNF614 MYH11 ZNF665 DNAH8 ARHGAP35 AHNAK2 RYR2 APOB ZFHX4 DNAH1 VWF SYNE2 AHNAK PTPRB BLTP1 RELN FAT1 CDK12 CELSR2 BRCA1 DNAH9 CSMD2 MKI67 ABCA13 FLG2 TECTA DNAH10 DYNC1H1 TACC2 MYH4 PKHD1L1 FAM135B PCDH15 OBSCN DNAH5 HSPG2 FLG MAP2 RYR1 DMD LRRK2 LRP1 DST LRP1B MUC16 HIVEP3 MYH1 SYNE1 VPS13B COL22A1 HMCN1 MDN1 KMT2A NLRP3 FCGBP SI TP53 MUC17 UBR4 LAMA1 MYCBP2 ASH1L ABCC3 TENM1 DNAH11 FAT3 NEB CSMD3 HECTD4 USH2A FAT4 PDE4DIP PEG3 DNAH17 KMT2C DYSF COL6A3 PKHD1 TOP2A SRCAP HUWE1 AKAP6 NF1 VCAN ADGRV1 LRP2 DNAH3 SPEN SCN3A TG PTPRZ1 MACF1 CNTNAP5
Column: 41525_2019_107_MOESM3_ESM.xlsx-OV-Gene
Caption: the most highly mutated genes for each tumor type are summarized in Supplementary Data **2**  Supplementary Data 2

Genes (99): PIK3CA KMT2C DMXL1 PDGFRA KIAA1217 AHNAK MYH7 HERC1 MYH1 RBM12B MKI67 DNAH5 DYNC2H1 CELSR2 DSP DNAH3 DNAH2 PTEN DNAH9 VPS13B SMARCA4 CNOT1 DMD RP1L1 SVEP1 C3 SYNE2 RYR1 APOB KMT2D ZNF292 ALMS1 OBSCN LRP1 FLG EPPK1 EGFR ANKRD11 NEB SYNE1 COL6A3 BCOR FBN2 ATRX USH2A CUBN CDH23 DCHS2 HSPG2 HMCN1 UTRN DST ADGRV1 KAT6B FUBP1 ARID1A PCLO ZBTB20 FAT4 FAT1 TCF12 FRAS1 FAT2 PKHD1 NOTCH1 ARID2 IDH2 CIC SCN10A CSMD3 ABCA13 TTN F8 ADGRG4 AHNAK2 MUC5B ITPR3 DNAH7 MUC17 VPS13C NIPBL IDH1 DNAH17 FBN3 LRP1B FLNC TRRAP MXRA5 TP53 LAMA2 NF1 LRP2 PIK3R1 RYR2 TENM1 RYR3 MUC16 PKHD1L1 MUC2
Column: 41525_2019_107_MOESM3_ESM.xlsx-LGG-Gene
Caption: the most highly mutated genes for each tumor type are summarized in Supplementary Data **2**  Supplementary Data 2

Genes (99): SMAD4 FREM2 ADGRD1 ATR ADAMTS12 DST DNAH10 FAT2 PLEC MUC5B TRRAP ABCA9 HERC2 MAP3K21 CSMD3 HMCN1 SPTA1 FAT3 CDKN2A PXDN MUC16 CACNA1C PEG3 SACS KMT2D ATP10A XIRP2 DNAH1 LRP1B DNAH2 RYR2 APOB FLNC DSCAML1 PRUNE2 CACNA1B NEB MYLK USH2A SCN5A PCDH15 RNF43 MEGF8 AHNAK LRP1 MYO18B ARID1A PKD1 PCDHB7 AKAP9 OBSCN ASPM DCHS1 SYNE2 CMYA5 ANKRD11 FCGBP ABCA12 CUBN FASN ASTN1 MYO9A TP53 NYNRIN DNAH9 GLI3 MAST4 ZFHX4 FAT4 CACNA1E DCHS2 FBN1 AHNAK2 DSCAM MYO15A KRAS ABCA13 KMT2C SDK1 HECW2 TTN RELN RYR1 RYR3 CSMD1 DNAH11 FLG RREB1 MACF1 ATM ANK2 ZFHX3 COL5A1 RNF213 DIDO1 SYNE1 TENM3 CSMD2 DNAH17
Column: 41525_2019_107_MOESM3_ESM.xlsx-PAAD-Gene
Caption: the most highly mutated genes for each tumor type are summarized in Supplementary Data **2**  Supplementary Data 2

Genes (99): KDR SYNE2 DCHS2 FCGBP PLEC APOB AHNAK2 TEX15 TECTA MACF1 SACS FBN3 PCLO MUC5B EP400 RELN RYR1 MROH2B GRIN2A PDGFRA USH2A LAMA1 CNTNAP2 AHNAK ADGRV1 COL6A3 DNAH10 PTEN DNAH3 DNAH2 GALNT17 ANK2 MUC16 LRP1B FBN2 EPPK1 TP53 DNAH9 HRNR LRP2 NLRP5 TCHH RYR3 FAT3 DNAH11 HSPG2 NEB SETD2 PIK3CA HERC2 NF1 OBSCN RYR2 USP9X EGFR DNAH17 CSMD3 TTN KMT2C FLG TAF1L MYH2 RIMS2 SPTA1 PKHD1 RB1 FLNA DST FAT4 VWF HMCN1 DNAH5 PIK3CG DOCK5 LRRK1 TMEM132D FLNC FLG2 MXRA5 XIRP2 NOS1 HYDIN TRRAP HCN1 MUC17 FRAS1 HUWE1 FER1L6 SDK1 ATRX IDH1 DNAH8 PLCG2 MUC2 PIK3R1 FAT2 DSP SYNE1 MYO15A
Column: 41525_2019_107_MOESM3_ESM.xlsx-GBM-Gene
Caption: the most highly mutated genes for each tumor type are summarized in Supplementary Data **2**  Supplementary Data 2

Genes (99): DSCAM MAP3K4 SACS LRP2 DOCK10 MGAM BRWD3 ZAN FLNA VPS13B HUWE1 TTN ZNF804B HEATR5B ATR MUC16 F8 TRANK1 ZBTB7B PIK3R1 CSMD3 ATP8B3 RB1 CSMD2 AFF3 ADAMTSL1 DNAH2 CACNA1H FBXW7 DOP1A SYNE1 EPPK1 PIK3CA FAM135B DMD DCC DNAH8 KIF20B RIF1 LYST CHD5 PPP2R1A ABCA13 MAGEC2 APC DSC1 AHNAK ASPM SI DNAH3 DNAH5 FER1L6 CACNA1E MED12 ADCY2 ABCA12 ARID1A APOB KCNA3 GOLGB1 DNAH7 LRP1 KMT2D FAT3 DPP10 MUC17 LRP1B ARHGAP11A BCORL1 NAV3 RYR3 ZNF536 CHD4 PTEN TPTE KMT2C FLG LAMA5 CUBN ARHGAP35 FRMPD1 FANCM GRIA3 MYH2 KRAS ADAMTS16 BRCA2 DNAH11 TP53 ERBB3 FMN2 KIAA1217 PCLO DSP RYR2 FAT4 EPHA5 XIRP2 BCLAF1
Column: 41525_2019_107_MOESM3_ESM.xlsx-UCS-Gene
Caption: the most highly mutated genes for each tumor type are summarized in Supplementary Data **2**  Supplementary Data 2

Genes (96): SLC4A11 ANK2 PCDH11X FLG2 RYR2 COL5A1 DST GPR158 CSMD3 TENM3 CACNA1E TUT7 HRNR RIMS1 TTN SYNE1 MUC4 WDFY4 PAPPA2 ASXL3 RYR1 KCNH1 MEN1 PLXNB3 LRP1 SVEP1 CDH4 CENPE GRID2IP KMT2B TP53 USH2A RYR3 FRAS1 DNAH10 MXRA5 RELN APOB FLG TSHZ3 LRTM3 LRP1B DNAH5 HUWE1 CNTNAP5 PCDH15 HMCN1 ADGRG4 HERC2 TENM2 ADGRV1 STAB1 XIRP2 TLN2 CSMD1 SCN2A FBN2 ERBB4 NF1 LAMA1 PCDH7 MUC16 PLEKHG6 MACF1 SPTA1 CMYA5 ABCA13 KMT2D PKHD1 GNAS FAT1 TENM1 DMD BCORL1 ANKRD30B CUBN AHNAK2 DNAH6 PCDH10 GTF3C1 PAPPA SLIT2 KIF26B ZFHX4 CTNNB1 FAT3 ZNF831 AGBL1 SPHKAP FAT4 OBSCN ZNRF3 THSD7A TNR NRK EYS
Column: 41525_2019_107_MOESM3_ESM.xlsx-ACC-Gene
Caption: the most highly mutated genes for each tumor type are summarized in Supplementary Data **2**  Supplementary Data 2

Genes (98): MACF1 PEG3 TENM2 TAF1L PLEC DNAH7 EYS PRKDC ATRX ANK3 DCC HMCN1 DSCAM HRNR CSMD1 PXDNL TTN LRP1B NBEAL2 NF1 CSMD2 DOCK2 ADGRV1 CACNA1H AHNAK RYR1 SPHKAP DNAH17 ZNF831 FAT3 DNAH10 WDFY4 SCN2A APOB LRP2 CACNA1E ASTN2 FCGBP CSMD3 ACAN UNC80 F5 PKHD1L1 RYR3 USH2A PRUNE2 PRRC2A HUWE1 NAV3 MAGEC1 CFAP54 LRP1 MDN1 OBSCN RELN TRPM6 PKHD1 CEP290 FBN3 MUC17 XIRP2 TMEM132C DNAH9 COL5A3 DNAH5 DCHS2 FRAS1 SCN11A DNAH8 KMT2D RB1 MUC4 VWF TNR HYDIN TP53 RYR2 FAT1 SHANK2 DNAH11 ARAP2 FLNA MUC5B UNC13C MYO18B SYNE1 DYNC2H1 FLG AHNAK2 LRRK2 PCLO ABCA13 DMD MGAM MUC16 NEB WDR87 SPTBN4
Column: 41525_2019_107_MOESM3_ESM.xlsx-SARC-Gene
Caption: the most highly mutated genes for each tumor type are summarized in Supplementary Data **2**  Supplementary Data 2

Genes (99): ADGRG4 PCDH15 HMCN1 ADGRV1 TTN PCLO TP53 ANK3 DYNC2H1 PKHD1L1 HERC2 ESPL1 CACNA1S SETD2 BRCA2 ERBB4 USH2A DNAH3 NEB LRP1B MYH2 RYR3 PTPRZ1 MYH4 ROS1 PTEN ATM MTOR ARID1A KMT2D RYR1 ANK2 PDZD2 PKHD1 ADAMTS12 RANBP2 CENPF XIRP2 ALMS1 FBN2 NOS1 UTRN DIP2C CNOT1 CUBN CELSR1 DNAH9 DNAH2 DNAH7 DNAH17 MUC16 NSD1 SPEN PRPF8 COL4A5 FAT4 AKAP9 FAT1 RYR2 FLG SYNE2 BAP1 PBRM1 LYST CHD7 DSCAM HYDIN FAT3 KDM5C CSMD1 HERC1 CSMD3 COL6A3 MACF1 VHL DNAH11 COL11A1 SMARCA4 FREM2 ABCA13 PEG3 UBR4 SYNE1 NAV3 LRP2 LRP1 AHNAK2 VWF DST BIRC6 AHNAK KMT2C MUC17 RELN ZFHX4 FBN3 HSPA8 WDFY3 COL6A6
Column: 41525_2019_107_MOESM3_ESM.xlsx-KIRC-Gene
Caption: the most highly mutated genes for each tumor type are summarized in Supplementary Data **2**  Supplementary Data 2

Genes (99): TTN SMARCA4 ZAN MACF1 CLUH MXRA5 TEP1 PBRM1 NOTCH3 MYO15A BIRC6 ABCA13 RYR3 CELSR1 CSMD2 STAB1 WDFY3 ANPEP DIP2C CSMD1 CMYA5 PCF11 KIF1B RANBP2 DNAH1 CENPF CUBN PCLO SYNE1 TNS1 SRRM2 MET CACNA1A ARID1A KDM6A ARHGEF28 SRCAP PLXNA2 FCGBP TP53BP1 PLXNB2 PKD1 HMCN1 MDN1 HELZ2 HERC2 CUL3 UNC13A PRRC2C FAT1 RYR1 CNOT1 ALPK3 OBSCN UBR4 SYNE2 HECTD4 HUWE1 DYNC1H1 MUC5B DNAH8 ANK3 LRP2 HERC1 DNAH11 TNRC18 DST LRP1 USP34 CNTNAP5 SEC16A COL18A1 MEGF8 ADGRV1 MUC16 FASN INSRR BOD1L1 BLTP1 CREBBP PKHD1 KMT2D RYR2 LRBA PLEC NEB VCAN USH2A LAMA3 BAP1 SPEG SPEN SPATA31D1 HELZ EP300 KMT2C SETD2 CHD8 LRP1B
Column: 41525_2019_107_MOESM3_ESM.xlsx-KIRP-Gene
Caption: the most highly mutated genes for each tumor type are summarized in Supplementary Data **2**  Supplementary Data 2

Genes (100): PKHD1L1 DCDC1 PIK3CA FLG TTN DYNC2H1 DCC SYNE1 NOTCH1 PAPPA2 ZFHX4 ZNF208 COL6A3 DNAH10 DNAH5 NOTCH3 SI COL6A5 USH2A DNAH11 RYR3 MUC16 ADGRV1 PCDH15 COL12A1 XIRP2 FAT4 PRKDC ABCA13 PTPRT CUBN CSMD3 PEG3 PCDH10 TP53 SPTA1 DNAH3 FAT2 FAM135B FAT3 CDKN2A LRP2 MUC4 ERBB4 DNAH9 CDH11 HMCN1 OBSCN RIMS2 PTPRD APOB KMT2C PCLO LRP1B DOCK2 EYS NEB PREX2 UNC13C AHNAK SDK1 CNTNAP5 ARID1A CSMD1 DNAH14 FMN2 CACNA1E HUWE1 NFE2L2 IVL HRNR NAV3 SACS RELN ZNF804B FBN1 AHNAK2 DCHS2 LRRK2 LAMA5 RYR2 MYO18B MGA WDFY4 TENM4 HYDIN RIMS1 CFAP46 KCNQ3 FBN2 COL11A1 KMT2D TG MUC5B DMD LAMA1 CMYA5 CSMD2 MUC17 TRRAP
Column: 41525_2019_107_MOESM3_ESM.xlsx-ESCA-Gene
Caption: the most highly mutated genes for each tumor type are summarized in Supplementary Data **2**  Supplementary Data 2

Genes (100): UBR4 U2AF1 DOP1B LRP1B CHL1 GABRG3 VPS13B RUNX1 ZCRB1 CSMD3 P2RY6 ANK2 ADAMTS19 PKHD1 NEB BSN KLK3 KIF1B GRIK4 DYSF MUC17 SLC16A7 LRP2 APOB USH2A FLT3 SLC43A1 TG PRUNE2 IDH1 SF3B1 TNC BPIFC KIF15 FBXO7 FAT2 TP53 KRAS ATP2B3 HIVEP3 BRWD1 EP300 DMXL2 PCLO ALDH7A1 SENP6 MUC16 PLXNA4 MRPS5 HMCN1 GPR179 FLT1 LNX1 SLIT2 MAP7D2 ABCA6 SLA2 NPM1 AKAP6 ACACB MYCBP2 SPEN NKTR NPAS3 PRDM1 SPTB IFT74 SYNE1 BCORL1 MYH13 KLHL7 EPG5 DNAH11 ACSF3 CSMD1 FREM2 RALGPS2 PLXNA2 OBSCN GDI2 ADAM20 CUL9 DNAH3 ANAPC4 MXRA5 HPS3 APC RYR3 ADGRG4 DNMT3A BTBD10 EDC4 ASXL1 SCLT1 IDH2 AHNAK MTFR2 TTN MED12 AHNAK2
Column: 41525_2019_107_MOESM3_ESM.xlsx-LAML-Gene
Caption: the most highly mutated genes for each tumor type are summarized in Supplementary Data **2**  Supplementary Data 2

Genes (99): ACAP3 ANK2 DIDO1 CPPED1 ZBTB34 CSMD3 ADORA2A CEACAM5 DIPK2A ATG2B CELSR1 MGA FAM194C CAPN11 MUC16 CACNA1F CRACD COL7A1 ATG2A TTN ZAN ADCY4 OR13C2 ADAMTSL1 ACSF3 CCDC74A CSMD1 BRINP3 PTEN AGRN ESPL1 CLCN2 AMPD2 TP53 KALRN BPTF CPAMD8 ICE1 FAT4 SSC5D BCAS3 FRAS1 ARID5B CSMD2 DNAH1 SSC4D CSF2RB SOS2 C10orf120 CEP152 ATP6V0A4 PCDHA8 CACNA1G CD276 ARAP1 AICDA ANKRD27 ZNF831 BSN AKAP12 CREG2 HERC2 ABCA2 ARHGEF18 KNL1 AGBL1 ARFGAP3 COL28A1 CDKN1A DSCAM ANKHD1 ATP10B ARHGEF2 AFF3 CACNA1A BIRC6 CACNA1S ATP9B ATAD3C SPATA31E1 ZFHX4 CD5L CCDC73 ANKRD17 ADGRB1 CEP164 CELSR3 ABCE1 TP63 FAT3 ASIC3 DCHS2 CLASP2 GALNS CHD4 AP2B1 ATM BCAS1 FLT4
Column: 41525_2019_107_MOESM3_ESM.xlsx-KICH-Gene
Caption: the most highly mutated genes for each tumor type are summarized in Supplementary Data **2**  Supplementary Data 2

Genes (99): CDH4 NBEAL2 TKFC MYO15A PLCB2 DAPK1 CSMD3 NCKAP5L MYO3B DYSF HUWE1 MUC2 PPL SPATA31H1 MAOB CYSLTR2 APC GDAP1L1 DCTN1 NUFIP2 HDLBP PLA2G6 FANCA PKHD1L1 KL EIF1B GRIA1 DNM1 ELMO2 MYO1F E2F7 AGAP1 COL5A1 CCDC126 KCNH5 FAT1 GMEB2 PHLDB1 COL9A2 LAMA1 SRSF2 TNS3 AMER3 LRRC8A GIT1 LRP2 RYR1 PCSK7 ARHGEF17 RYR2 PDGFRA BZW2 C3 PREX2 PDE4DIP ELAPOR2 HDAC5 DSCAML1 IGSF9B ASPM MUCL3 DGKQ GNB1 OBSCN GPR101 MAP3K19 MYBPC2 TTN MUC16 PLCB4 PAG1 GNAQ MYOF MUC4 CADM3 SF3B1 MTOR COL14A1 GLIS3 ADAMTSL1 DEPDC5 DNAH17 BAP1 F5 MC2R GNA11 LRP1B FBN1 ASCC3 COL4A1 PCDHB7 DTNA MYO7A CENPE CACNA1D GALNT2 PPP2R1A EIF1AX AADACL4
Column: 41525_2019_107_MOESM3_ESM.xlsx-UVM-Gene
Caption: the most highly mutated genes for each tumor type are summarized in Supplementary Data **2**  Supplementary Data 2

Genes (97): KIT ZFHX4 ATP4A ATAD5 ARHGAP4 LRP1B CARD10 ADAMTSL4 OR4C6 AUTS2 JARID2 ABCD1 ATCAY NEB APOB ARID1B ABCF2 DNMT1 ANO7 ACIN1 ANKHD1 ZNF217 BAZ2A TMEM132D NF1 TET1 EPHB4 PIK3CA PCLO BHLHE22 NRAS PCDH15 TTC28 EIF4G3 DNAJC13 ABCA13 BAZ1B ARSG KDM2A KNTC1 ZZEF1 NOTCH3 ASB9 VPS13B CHST2 BIRC6 LZTR1 DMD HECTD4 ARIH1 LAMA5 BAHD1 TRIP12 SYNE1 SRCAP ARID4B EMID1 H3C3 ARHGAP10 ANKRD30A KRAS MUC5B TCOF1 MAG FLG ASAP3 BBS9 PCDHB14 ADAMTSL1 HMCN1 SP8 ADSS2 BIRC2 PTMA ANKRD50 CPSF1 NISCH UBN1 AIRE UTRN CSMD1 ANKRD11 ANKRD20A1 SACS ACTR8 ITPR1 BRPF1 RPLP0 KMT2D ABCA2 BEND4 ADCY2 TTN B3GNT8 ACOT9 AHNAK2 ATP8A2
Column: 41525_2019_107_MOESM3_ESM.xlsx-TGCT-Gene
Caption: the most highly mutated genes for each tumor type are summarized in Supplementary Data **2**  Supplementary Data 2

Genes (99): DNAH9 BSN AOC1 NRXN1 DYNC2H1 CACNA1B COL6A6 AP3B1 CSMD1 ZFHX3 DNMT3A PLEC ITPR2 SLA HSPG2 CASZ1 USP9X MUC17 ALPK3 CACNA1G HERC1 OBSCN MYLK EVPL DLC1 PIK3R5 TG CDH23 ITPR1 GCN1 FLG INTS1 KRAS JMJD1C LYST KMT2A DST CSMD2 CSMD3 PCNT PKHD1 COL5A3 DNAH2 EIF1AX HRAS DICER1 BPTF LAMA5 COL7A1 GBF1 IQCN ATM PTPRZ1 FRAS1 DNAJC13 CORO7 MAP1A AHNAK2 RYR1 FCGBP RYR2 PRKDC PLXNB3 FBN3 DNAH17 BRAF ARHGAP4 AKT1 DNAH1 FBN1 PCDH11X SHROOM2 TENM2 MED12L ADGRV1 LAMA4 NISCH SPTA1 MACF1 ABCB11 NRAS LRP1 GNAS MDN1 TTN FAT3 MUC5B KMT2C NAV3 MYO15A PHKA2 BDP1 PDZD2 HMCN1 LTBP2 KIF4B SLC8A3 DNAH5 MUC16
Column: 41525_2019_107_MOESM3_ESM.xlsx-THCA-Gene
Caption: the most highly mutated genes for each tumor type are summarized in Supplementary Data **2**  Supplementary Data 2

Genes (99): COL12A1 ABCA12 COLGALT2 DNAH5 ARHGEF17 FGFR1 FGD6 SCRIB RP1L1 FRMPD4 ANKFN1 BZW1 DOCK9 ENOX2 EPAS1 ERCC8 DIDO1 ARHGAP10 AMER1 ALS2 BIRC6 HUWE1 ADH6 BCOR BOD1L1 ANK3 SPHKAP CMYA5 DYNC2H1 RYR1 DENND4A ADAMTS20 FAT1 ABCA13 BCL11B LAMA3 ARHGAP9 TTN GAD1 ANKHD1 DNAH17 NF1 TACC2 AHCTF1 CEP192 CSTL1 USP9X DMBT1 ALMS1 ACOT12 C2CD3 CKAP5 CSTF1 ATRX ATP9B DNAH9 ANAPC7 ATP2A1 CORO7 FN1 ADH4 MUC16 KCNH5 AHNAK HSPG2 VHL C10orf90 CDC42BPA EPHB2 GBA1 ADGRB2 ARNT RET CACNA1F MLLT6 HRAS AKAP9 AWAT1 BCAR1 ATP6V1G3 ANO3 SACK1D COL11A1 CACNA2D3 F13A1 DNAH8 MUC5B CACNA1H ADAM20 B4GALNT4 FBF1 TCAP FBN3 PRUNE2 SPTB CAPN9 COG7 CACNA1D CSDE1
Column: 41525_2019_107_MOESM3_ESM.xlsx-PCPG-Gene
Caption: the most highly mutated genes for each tumor type are summarized in Supplementary Data **2**  Supplementary Data 2

Genes (95): ANKRD30A DNMT3A DCHS1 SIGLEC10 MROH2B FBN2 ABLIM3 DGKZ ALPK3 CHD2 MUC2 TTN DST NF2 WWP2 MUC5B COL12A1 ACAP1 CRACD DENND4A AFF1 TLN2 ZNF469 KMT2A SMURF1 NEXMIF CLINT1 NDST2 ARID2 SYNE1 PHRF1 ABCC10 ABCC9 LATS2 ZNF536 C2orf81 TRANK1 FBN3 ANHX RELN ANKRD11 GOLGB1 SPTBN1 NLRP9 SHROOM1 SETDB1 ADAMTS20 PSG7 ZNF99 TEX15 FAT4 BIRC6 AGRN NLRP7 VWF LRP4 ANK2 FRY UTP20 SDK1 ALS2 DSP PKHD1L1 ATP13A1 PTCH1 SNRNP200 NALCN RALGAPA1 LAMA5 BAP1 MGA SPTBN5 OBSCN GPRC5C DNAH3 AKAP6 MUC16 GAL3ST3 ACSF2 NCOR1 OGDHL SRGAP3 USH2A ANKRD18A TP53 ABCC8 CNTNAP2 GPRIN2 FLG TDRD6 CSMD1 DNHD1 TAPBP PAPPA2 SETD2
Column: 41525_2019_107_MOESM3_ESM.xlsx-MESO-Gene
Caption: the most highly mutated genes for each tumor type are summarized in Supplementary Data **2**  Supplementary Data 2

Genes (63): CIITA CARD11 BTG1 ACTG1 HYDIN IRF8 NOL9 SLC30A4 PIM1 MYD88 IGLL5 ATP10B KALRN STAT6 H1-2 USH2A BTG2 FAT4 ASXL3 CREBBP TNFAIP3 MUC16 LRP1B HSPG2 ITPKB CD79B BCR SYNE1 B2M ZFHX4 DNAH9 P2RY8 H1-3 MUC5B UACA MYC TRPM3 MPEG1 OSBPL10 CHD5 CSMD1 NEB STAT3 PCLO LRRN3 IRF4 NFKBIE TMSB4X PCDH15 TTN DTX1 DUSP2 KMT2D KLF2 FAT1 SOCS1 H1-4 ACTB KLHL14 NFKBIA H2BC21 FLG COL21A1
Column: 41525_2019_107_MOESM3_ESM.xlsx-DLBC-Gene
Caption: the most highly mutated genes for each tumor type are summarized in Supplementary Data **2**  Supplementary Data 2

Genes (97): ANK1 ABCA7 TENM2 MUC16 APBB3 DNAH5 ALPK3 BCOR FGFR2 CHRM2 ANK2 AOX1 RABGAP1 TTN EPHA2 AFDN AGTR2 BRWD3 ALOX12B CDH7 ARID1B TMC4 ARAF ATAD2B ANKFY1 CCDC83 APOB CFAP54 ALB ITPR2 LRP1 TMEM132D TP53 COL22A1 BIN1 CALCR CNTN2 BCL3 MAGED1 ACSM5 CHD7 CP CGGBP1 ATAD5 CCNB3 ATXN7L3B COL20A1 ABCA13 ABCC3 CDKN2A MYOM1 MAGEA1 JMJD1C NID1 CHAMP1 NUP98 C3 MPDZ ADGRV1 C11orf52 BAP1 ERBB2 KRAS PCF11 MUC5B EP400 ARID1A CACNA1E CDH13 CAPRIN1 DDB2 IDH1 CEP68 KMT2C CNTLN ADAM30 LRP6 KIF1B BTN3A1 COL5A1 COL7A1 COL6A3 ATP13A3 PBRM1 ANKRD62 AHNAK PLXNA4 FMN2 CELA1 CAD AP3S2 ARFGAP2 ZNF345 XKR4 PCARE ADAMTS16 BIRC6
Column: 41525_2019_107_MOESM3_ESM.xlsx-CHOL-Gene
Caption: the most highly mutated genes for each tumor type are summarized in Supplementary Data **2**  Supplementary Data 2

Genes (94): PTPRD AFMID WNK2 RNF213 MUC16 TTN TRPM5 GTF2I DNAH10 ADAM30 CYLD ABCB9 CUBN PTPRB NIPBL PLEKHG4B PLXNB2 ANAPC5 FBF1 ADAMTS9 PBRM1 OBSCN ADAMTS13 ADAMTSL4 BCOR HJURP BACH1 STAB2 HRAS PC PCLO ABCC2 DNAH1 SYNE2 L3MBTL3 SIGLEC8 SMARCA4 PLXNA1 ANKRD12 APOB BDP1 FRMPD3 SCN1A DMXL1 MYO15A BLTP2 NF1 DMD ZSWIM8 HDAC4 SLC45A1 MRGPRX3 SPOCD1 PREX1 ABCA1 ABLIM3 RYR2 ADGRA3 CLOCK SACS SIN3A DNAH3 PERM1 ABCA7 MYH14 NEXMIF TP53 SPEG RYR1 COL17A1 ANK3 ALDH16A1 ADGRV1 KCNH4 TGOLN2 ALAS2 MAST4 HECTD4 RNF169 SYNE1 ALMS1 NOD1 ESX1 SF3B1 TNR FMN1 TENM4 ZMYM3 CHD5 ACACB NRAS DNAH17 AGAP1 ANKRD30B
Column: 41525_2019_107_MOESM3_ESM.xlsx-THYM-Gene
Caption: the most highly mutated genes for each tumor type are summarized in Supplementary Data **2**  Supplementary Data 2

Paper: PMC7424531 (part 2 of 2)
